Paper: PMC11475549
Gene lists read by software from the paper's tables and supplementary files (Rummagene). Names were converted to human gene symbols, whatever the organism studied; row order is not kept.

Column: diagnostics-14-02154.nxml-Table_2-Gene
Genes (11): ACE2, AGER, FAM13A, HHIP, HSP90B1, IL17A, IREB2, MMP12, SERPINA1, SFTPD, TNF
